Gene lists read by software from the paper's tables and supplementary files (Rummagene). Names were converted to human gene symbols, whatever the organism studied; row order is not kept.

Genes (6): TAF3, SPRING1, GATB, LGR6, PHACTR2, NTN1
Column: v1.xml-Table_3-UCSC_gene_symbol

Paper: PMC8026744
